Paper: PMC11209670
Gene lists read by software from the paper's tables and supplementary files (Rummagene). Names were converted to human gene symbols, whatever the organism studied; row order is not kept.

Column: mmc4.pdf-59-PL
Genes (7): C4B, CALR, DKK1, F2, SI, STS, UCK2
